Gene lists read by software from the paper's tables and supplementary files (Rummagene). Names were converted to human gene symbols, whatever the organism studied; row order is not kept.

Genes (1569): A4GALT AADAT ABCA1 ABCE1 ABHD13 ABI3BP ABTB2 ABTB3 ACAP2 ACP5 ACTR3C ADAM17 ADAM19 ADAMTS10 ADAMTS14 ADAMTS15 ADARB1 ADGRL4 ADORA2A ADPGK ADRA2A ADRB1 AEBP2 AFF2 AGA AGFG2 AGO1 AGO4 AGPAT3 AHCYL2 AHDC1 AKAP1 AKAP13 AKAP17A AKAP7 AKAP8 AKNA AKNAD1 AKT3 ALAD ALCAM ALDH1B1 ALG1L2 ALG6 ALG9 AMD1 AMFR AMN1 ANGPT2 ANKEF1 ANKH ANKLE2 ANKRD12 ANKRD31 ANKRD42 ANKRD50 ANP32B AOAH AP1S2 AP1S3 AP3M2 APBA2 APBB1IP APMAP ARFGEF2 ARFIP1 ARG2 ARHGAP10 ARHGAP15 ARHGAP17 ARHGAP21 ARHGAP24 ARHGEF6 ARHGEF7 ARL11 ARL4C ARL5A ARL5B ARL6 ARMC5 ARMC8 ARNT ARPP21 ASCC3 ASCL4 ASL ASMTL ASNSD1 ASPH ASTE1 ASXL2 ATG10 ATL2 ATOX1 ATP10A ATP2B4 ATPAF1 ATXN1 ATXN7L3B AUH AUTS2 AVPR1A AXIN1 B3GNT2 B3GNT5 BAK1 BATF BAZ2B BBS2 BCL11A BCL2 BCL2L11 BCL6 BCL7A BCOR BCORL1 BEND5 BIN2 BIRC3 BLOC1S4 BLTP3A BLVRB BMI1 BMP2K BORA BRD10 BRD7 BRD9 BRIP1 BTBD19 BTD BTLA BTN3A2 C12orf43 C12orf76 C1GALT1C1 C21orf91 C2orf76 CA8 CACUL1 CALM1 CAMKMT CAMSAP2 CAPG CAPN7 CAPZA2 CAPZB CASP10 CAT CATSPERB CBFA2T3 CBFB CBLB CBR4 CCDC134 CCDC43 CCDC71L CCDC9 CCL23 CCL5 CCNA1 CCNB1 CCND2 CCND3 CCNG1 CCNL1 CD101 CD180 CD2 CD22 CD2AP CD44 CD83 CD96 CD99 CDC42SE2 CDCA7 CDCA7L CDH26 CDK5R1 CDKAL1 CDR2 CDYL CDYL2 CEACAM1 CEBPA CEBPD CELF2 CELSR3 CENPW CEP192 CEP350 CEP41 CEP63 CEP78 CEP95 CERS6 CETN3 CHD1 CHD5 CHMP1B CHRAC1 CHRNA5 CHRNA6 CHST12 CHST2 CHSY1 CHSY3 CLCC1 CLIC4 CLK4 CLN8 CLPTM1L CMAS CMTM7 CMYA5 CNDP2 CNOT10 COA5 COL24A1 COL9A2 COX14 COX7C CPED1 CPNE3 CPPED1 CPSF2 CPVL CREB1 CRLF2 CRTC1 CS CSF1 CSF2RA CST7 CTDSP2 CTDSPL2 CTH CTIF CTNNBIP1 CTNND1 CTSB CTSD CTSK CTSS CUX1 CWC22 CXCR4 CYBB CYFIP2 CYP2R1 CYSLTR2 CYSTM1 CYTH4 DAD1 DAPK2 DCHS1 DCUN1D1 DDO DDX10 DDX20 DDX3X DDX43 DENND1B DENND2D DENND3 DENND5B DEPDC1B DGCR6 DHCR24 DHFR DHRS3 DHTKD1 DHX15 DHX29 DHX57 DIS3L DLC1 DLG2 DNAH8 DNAJA1 DNAJC12 DNAJC18 DNAJC3 DNPEP DOCK4 DOCK5 DPAGT1 DPY30 DPYSL2 DSTN DTNB DTNBP1 DUSP10 DUSP16 DUSP4 DYM DYNC1LI2 DYRK1A DYRK2 E2F3 EBF1 ECE1 ECHDC3 EED EEIG1 EEIG2 EFEMP2 EFHC2 EFR3A EGFL7 EGLN2 EHMT1 EIF3H EIF3M ELAC1 ELF4 ELL ELOVL5 EMC3 EMC8 EMILIN2 EML4 ENAH ENTPD7 EPHX1 EPS15 EPS15L1 EPX ERCC5 ERCC8 EREG ERMAP ETV6 EXTL3 EYA1 EYA3 EZH2 FAF1 FAH FAIM FAM107B FAM110B FAM50B FAM53B FAM78A FANCL FAR2 FAXDC2 FBLN5 FBN1 FBRSL1 FBXL13 FBXL17 FBXO11 FBXO30 FBXO38 FBXO48 FCHSD2 FGD4 FGFRL1 FGGY FILIP1L FNBP1 FOS FOSL2 FOXK1 FOXN2 FOXO3 FOXP2 FPR3 FRRS1 FUT4 FXN FZD2 FZD3 FZD5 G3BP1 G3BP2 GABPB2 GADD45A GALNS GALNT14 GALNT3 GARIN4 GAS2L3 GATAD2B GATB GATM GBE1 GBF1 GBP5 GCLM GCSAML GDAP1 GDI2 GDPD5 GGT5 GLIS3 GLO1 GLT1D1 GMCL1 GNA12 GNAI2 GNAQ GNB5 GNG2 GNG7 GNLY GNS GOLGA3 GOLGA4 GOLGA8A GOLGA8B GOLPH3 GPCPD1 GPD1L GPD2 GPR137B GPR157 GPR160 GPR161 GPR173 GPR174 GPR84 GPR85 GRAMD4 GRK5 GSE1 GSK3B GSPT1 GSTM4 GTPBP8 GYPC HCK HCLS1 HDAC8 HDHD3 HEATR1 HECTD1 HENMT1 HERPUD2 HEXA HGF HIC2 HIF1A HILPDA HIP1 HK3 HMGB2 HMGN3 HMGN5 HMMR HMOX1 HMOX2 HOMER1 HOXA10 HPS6 HS3ST3B1 HS6ST1 HSD3B7 HSF2 HSH2D HSPA13 HSPA8 HSPBP1 HSPD1 HTATSF1 HTRA3 HTT HUWE1 IBTK ICA1 ID2 IDE IER3IP1 IER5 IFNAR2 IFT43 IFT54 IGLL1 IL10RA IL13RA1 IL15 IL15RA IL1RAP IL2RA IL7R IL9R ILDR2 ILK INHBA INPP4A INPP5A INPP5D INTS2 IPCEF1 IPO7 IQCB1 IQGAP2 IREB2 IRF2 IRF4 IRF5 IRF8 IRX1 ITCH ITPKA ITSN1 ITSN2 JADE1 JADE2 JRK KAT2B KBTBD11 KCMF1 KCNE1 KCNH8 KCNJ12 KCNMA1 KCTD1 KCTD12 KDM1B KDM4A KDM4C KDM8 KHDRBS3 KIAA0319L KIAA1328 KIAA1614 KIF13B KIF16B KIF26A KIF26B KIF27 KIT KIZ KLF11 KLF13 KLF2 KLF7 KLHDC4 KLHL36 KPNA3 KRABD3 KRR1 KRTCAP2 LACC1 LAMC1 LAMP5 LAP3 LAPTM5 LBH LCP2 LDHD LDOC1 LENG8 LETMD1 LGSN LLGL2 LONRF1 LOXHD1 LPAR1 LPGAT1 LPIN3 LPL LRIG1 LRP12 LRP1B LRP6 LRPAP1 LRRC25 LRRC42 LRRC43 LRRC63 LRRC75A LRRN1 LTBP1 LY9 LYN LYRM2 LYRM4 LYRM9 LYSMD3 LYSMD4 LZTS2 MAEL MAF MAFB MAN2A2 MANBAL MAP10 MAP3K1 MAP3K14 MAP3K7CL MAPK3 MAPK8IP3 MARCKS MARK2 MARS2 MATCAP2 MATK MBLAC2 MBOAT1 MBP MCM5 MDH1 MDM4 MDN1 MED21 MED7 MED9 MEF2A MEF2D MEGF10 MEIS1 MEST METAP1D METAP2 METRNL MFSD6 MGAT4A MGAT5 MGLL MGST1 MICAL2 MICU1 MIEF1 MIER1 MIMS2 MKLN1 MLXIP MMAA MMD MMP15 MN1 MR1 MROH7 MRPL22 MRPL35 MRPL41 MRPS33 MRPS9 MSH6 MSI2 MSMO1 MSRB3 MTCP1 MTERF1 MTHFSD MTMR10 MTMR3 MYCBP2 MYH15 MYL12A MYLK MYO18B MYO5A MYSM1 MZT1 N4BP2L2 NAB1 NABP1 NAMPT NANOS3 NAP1L1 NAPB NAPG NAT10 NBAS NBEA NBPF20 NBPF9 NCAM1 NCF1 NCF2 NCKAP5L NCOA1 NCOA3 NCOR2 NDUFAF2 NDUFB1 NDUFS1 NDUFS6 NECAP1 NEDD9 NEK6 NEK9 NEO1 NFATC3 NFKB1 NFKBIA NFKBIL1 NGRN NHLRC1 NIN NIPAL2 NME6 NME7 NOAZFP NOD1 NOTCH2 NPL NPM1 NPM2 NPR3 NR5A2 NRBF2 NRCAM NRP1 NRXN2 NSMAF NSUN5 NT5DC2 NT5DC3 NTAN1 NTN1 NTPCR NUCB2 NUDT16 NUFIP2 NUP107 NUP210 NUTM2A NXT1 NXT2 OCIAD2 OGFRL1 OLFML3 OPN3 OR2AG2 OR2T8 ORC4 OSBPL3 OSBPL5 OSTN OTUD1 OTULIN OXER1 OXR1 OXTR P2RY1 P2RY8 PABPC1 PACS2 PADI2 PALD1 PAPSS1 PAQR5 PAQR8 PARD3 PARL PARP12 PARP4 PAX5 PAX8 PCBD1 PCDH10 PCED1B PCIF1 PCM1 PCMT1 PCMTD1 PCNA PCSK5 PDCD2 PDCD6IP PDE12 PDE3B PDE4DIP PDE7A PDE7B PDGFC PDGFD PDK1 PDLIM1 PDLIM5 PECAM1 PEX3 PEX39 PEX7 PFDN4 PFKP PGM2L1 PGM3 PGRMC1 PHB1 PHF2 PHF20 PHF20L1 PHF8 PHKA2 PHLDA1 PHLDB1 PHLPP1 PHYKPL PICALM PIGC PIK3CD PIK3R5 PIK3R6 PIM1 PIM3 PIP4K2A PITPNM2 PLA2R1 PLAC8 PLCL1 PLCL2 PLEKHB1 PLEKHG1 PLEKHM3 PLIN3 PLP2 PLRG1 PLS1 PLSCR1 PLSCR4 PLXDC2 PLXNC1 PLXND1 PMFBP1 PNRC2 POC1B POFUT2 POLD4 POLE POLG POLL POLR1A POLR2M POLR3A POMC POMGNT2 POMP POPDC2 PPA2 PPCDC PPIF PPM1B PPP1R12A PPP1R16B PPP1R21 PPP1R3F PPP2R2A PPP2R2D PPP3CA PPP4R2 PPTC7 PRAM1 PRCP PRDM1 PRDM15 PREX1 PRKAA1 PRKACB PRKCA PRKCE PRKCQ PRKD3 PRKDC PRNP PRODH PROM1 PRPF40A PRR5L PRR7 PRRC1 PRUNE2 PSMA3 PSMB1 PSMC1 PSMD12 PTDSS1 PTGER2 PTGER4 PTGS2 PTH2R PTP4A1 PTPN12 PTPN13 PTPRC PTPRG PTTG1IP PWP1 PXDN PXK PXYLP1 PYGB PYURF QKI QRICH2 QSER1 QTMAN R3HDM2 RAB14 RAB27A RAB31 RAB8A RABAC1 RABEPK RABGAP1L RAD18 RAD23B RAD51C RALGAPA2 RAMP1 RANBP9 RAP1A RAPGEFL1 RAPSN RASA1 RASA2 RASGEF1B RASGRP1 RASL11A RASSF1 RASSF2 RB1CC1 RBBP5 RBM18 RBM26 RBM39 RBM43 RBX1 RCAN1 RCBTB2 RCC2 RCN2 RCN3 RER1 RERE REV1 RFC3 RFT1 RFTN1 RFX2 RFX3 RFX8 RGL1 RGMA RGPD3 RGS10 RGS2 RGS9 RHOB RHOU RIC1 RIC8A RIMBP3 RNF11 RNF122 RNF125 RNF130 RNF135 RNF141 RNF145 RNF170 RNF175 RNF24 RNF26 RNF31 RNFT2 RNPS1 RORA RPIA RPL10 RPL24 RPL36AL RPLP1 RPP25 RPP30 RPRD1B RPS10 RPS14 RPS15A RPS17 RPS21 RPS24 RPS6KA3 RPS6KC1 RPS6KL1 RPUSD2 RREB1 RRP9 RSRC1 RTF1 RTKN RTN4IP1 RUNX1 RUNX2 RUNX3 RWDD2B S100A6 S100P S1PR1 SALL2 SAP18 SARAF SAT1 SATB1 SBF2 SCAF11 SCAF4 SCAMP4 SCAND1 SCFD2 SCMH1 SCML4 SCPEP1 SCRN1 SCUBE1 SDHB SEC11A SEC22A SEC22B SEC22C SEH1L SEL1L SEL1L3 SEMA4F SEMA7A SENP2 SEPHS1 SEPSECS SERINC1 SERP1 SERPINB8 SERPINB9 SERPING1 SERPINH1 SERPINI1 SETMAR SF3B1 SFMBT2 SFT2D1 SGIP1 SGK1 SGK3 SGMS1 SH2D4A SH3BP1 SH3BP5L SH3KBP1 SH3PXD2B SH3TC2 SHD SHF SHH SHISA5 SHOX2 SIDT2 SIGLEC14 SIGMAR1 SIK2 SIPA1 SIPA1L3 SIRT5 SIRT7 SKA1 SKA3 SKIC3 SLA SLAIN1 SLC14A1 SLC15A4 SLC16A14 SLC16A7 SLC17A5 SLC19A2 SLC1A3 SLC20A1 SLC22A15 SLC23A1 SLC25A23 SLC25A35 SLC25A38 SLC25A45 SLC28A3 SLC29A3 SLC30A9 SLC35D1 SLC36A1 SLC38A12 SLC38A7 SLC39A10 SLC39A3 SLC41A2 SLC44A5 SLC48A1 SLC4A7 SLC7A11 SLC7A6 SLC7A8 SLC8A1 SLCO3A1 SLCO4A1 SLITRK6 SMAD3 SMAD7 SMAP1 SMAP2 SMARCA5 SMARCAL1 SMARCD2 SMC4 SMCO4 SMG6 SMG7 SMPD2 SMPDL3A SMURF1 SMURF2 SMYD3 SMYD4 SMYD5 SND1 SNRNP27 SNRPB2 SNX20 SNX3 SOCS1 SOCS3 SOCS5 SOCS7 SOD1 SORCS1 SORD SORL1 SOS2 SP100 SPATA17 SPATA6L SPATA7 SPATS2L SPEF2 SPG7 SPIN1 SPIRE1 SPN SPNS3 SPON1 SPP1 SPPL3 SPRED2 SPRYD3 SPTBN1 SPTY2D1 SRGN SRP72 SRP9 SRPK1 SRPK2 SRRM1 SRSF10 SRSF4 SRSF6 SSH1 SSR1 SSTR2 ST18 ST3GAL2 ST6GALNAC3 ST8SIA4 STAB2 STAG1 STAM STARD10 STARD13 STAT1 STAU2 STIM1 STK10 STK17B STK35 STK38L STKLD1 STON2 STRADA STRAP STT3B STX11 STX6 SUB1 SUCNR1 SULT1A1 SULT4A1 SUMF1 SUN1 SUPT3H SURF6 SUSD1 SUZ12 SV2C SWT1 SYNJ2 SYNPO2 SYPL1 SYTL3 TAB1 TACC1 TACSTD2 TADA1 TADA2B TADA3 TAF4B TAF5L TAF7 TAGAP TANC1 TANC2 TAOK1 TASP1 TBC1D1 TBC1D10A TBC1D22A TBC1D32 TBCEL TCEA2 TCF4 TCF7L2 TCIRG1 TCOF1 TCP11L2 TCTN2 TCTN3 TEAD4 TEC TECPR1 TECR TERT TES TESC TET1 TET2 TET3 TEX10 TEX14 TEX30 TFAP4 TFB1M TFCP2 TFCP2L1 TFRC TG TGFA TGFBR2 TGIF1 THADA THBS2 THEMIS THNSL2 TIAM1 TIFA TIGD6 TIGD7 TIMM44 TIMM8A TIMP4 TIPRL TJP2 TKTL1 TLE1 TLE3 TLE4 TLN2 TMCC3 TMED10 TMED4 TMED5 TMEM11 TMEM126B TMEM127 TMEM131 TMEM143 TMEM150C TMEM154 TMEM163 TMEM17 TMEM178A TMEM259 TMEM38B TMEM67 TMF1 TMIGD3 TMOD3 TMPPE TMSB4X TMT1A TMTC3 TNFRSF10A TNFRSF11A TNFRSF14 TNFSF10 TNIK TNPO1 TNS3 TOM1L1 TOM1L2 TOMM20 TOP1 TOP1MT TOP2A TOPBP1 TOR1A TOR1B TOX TP53I11 TP53RK TPCN2 TPK1 TPM1 TPMT TPR TPRA1 TPST2 TRAF1 TRAF3IP2 TRAK2 TRANK1 TRAP1 TRAPPC2L TRAPPC6A TRH TRIB2 TRIM2 TRIM24 TRIM25 TRIM33 TRIM68 TRIM69 TRIM71 TRIM8 TRIP11 TRIP4 TRMT1L TRMU TRPM6 TRPM7 TRPS1 TSC22D1 TSHZ1 TSPAN13 TSPAN14 TSPAN2 TSPAN33 TSPAN5 TSPAN7 TSPO TSPYL2 TSR1 TSSC4 TTBK2 TTC1 TTC23 TTC3 TTC33 TTC34 TTC7A TTC7B TTF1 TTI1 TTI2 TTLL1 TTLL11 TTLL9 TTPAL TUBA1A TUBB1 TUBE1 TUG1 TVP23A TXLNB TXLNG TXNIP TXNL4A TYRO3 UAP1L1 UBA3 UBALD2 UBAP1 UBAP1L UBAP2L UBASH3B UBE2A UBE2B UBE2D1 UBE2D2 UBE2E1 UBE2E2 UBE2H UBE2J1 UBE2K UBE2N UBE2V1 UBE2V2 UBE2Z UBE3C UBE3D UBFD1 UBL3 UBN2 UBP1 UBXN4 UBXN7 UBXN8 UCK1 UGT3A2 UMAD1 UMODL1 UNC119B UNC13D UQCRB URAD URB2 USB1 USP10 USP12 USP13 USP21 USP39 USP43 UTP14A UTP3 UTP6 UXS1 VANGL2 VASH2 VASP VAV3 VCAN VCL VDAC1 VDAC2 VDAC3 VMAC VMP1 VPREB1 VPS13D VPS33A VPS36 VPS37A VPS45 VPS53 VPS54 VWA5A VWF WAC WASF2 WBP11 WDFY4 WDR26 WDR33 WDR37 WDR41 WDR5B WDR6 WDR70 WDR90 WDR91 WDTC1 WFDC1 WIPI1 WIZ WRNIP1 WSB2 WTAP XAF1 XIAP XKR3 XKR5 XPNPEP1 XPO6 XRCC2 XRN1 XYLT1 YARS2 YDJC YEATS2 YES1 YPEL4 YTHDF2 YWHAE YWHAQ YWHAZ YY2 ZBED1 ZBED11 ZBED5 ZBTB24 ZBTB25 ZBTB33 ZBTB35 ZBTB37 ZBTB47 ZBTB7A ZBTB7B ZC3H12A ZC3H12D ZC3H18 ZC3H4 ZCCHC12 ZCCHC7 ZDHHC14 ZDHHC23 ZDHHC5 ZDHHC8 ZFAND5 ZFAT ZFP36L1 ZFP62 ZFYVE16 ZG16B ZHX1 ZHX2 ZNF148 ZNF175 ZNF185 ZNF202 ZNF217 ZNF227 ZNF267 ZNF276 ZNF277 ZNF280B ZNF280C ZNF292 ZNF32 ZNF326 ZNF337 ZNF341 ZNF358 ZNF394 ZNF407 ZNF408 ZNF436 ZNF507 ZNF517 ZNF518B ZNF557 ZNF57 ZNF577 ZNF593 ZNF609 ZNF618 ZNF654 ZNF664 ZNF684 ZNF687 ZNF696 ZNF697 ZNF70 ZNF717 ZNF740 ZNF77 ZNF782 ZNF79 ZNF791 ZNF792 ZNF800 ZNF830 ZNF839 ZNF843 ZNG1A ZNG1E ZSCAN2 ZXDB ZYG11B ZZEF1
Column: 41375_2022_1744_MOESM3_ESM.xlsx-RNA-Seq_of_CEBPA_specific_genes-RNA-Seq_analysis_of_genes_associated_with_a_DHS_that_has_a_CEBPAx2_specific_Hi-C_interaction
Caption: Table S1 using promoter-capture Hi-C (CHi-C). The interactome for both normal CD34+ cells and t(8;**2**)  Supplementary Dataset 2

Genes (1571): A4GALT AADAT ABCA1 ABCE1 ABHD13 ABI3BP ABTB2 ABTB3 ACAP2 ACP5 ACTR3C ADAM17 ADAM19 ADAMTS10 ADAMTS14 ADAMTS15 ADARB1 ADGRL4 ADORA2A ADPGK ADRA2A ADRB1 AEBP2 AFF2 AGA AGFG2 AGO1 AGO4 AGPAT3 AHCYL2 AHDC1 AKAP1 AKAP13 AKAP17A AKAP7 AKAP8 AKNA AKNAD1 AKT3 ALAD ALCAM ALDH1B1 ALG1L2 ALG6 ALG9 AMD1 AMFR AMN1 ANGPT2 ANKEF1 ANKH ANKLE2 ANKRD12 ANKRD31 ANKRD42 ANKRD50 ANP32B AOAH AP1S2 AP1S3 AP3M2 APBA2 APBB1IP APMAP ARFGEF2 ARFIP1 ARG2 ARHGAP10 ARHGAP15 ARHGAP17 ARHGAP21 ARHGAP24 ARHGEF6 ARHGEF7 ARL11 ARL4C ARL5A ARL5B ARL6 ARMC5 ARMC8 ARNT ARPP21 ASB3 ASCC3 ASCL4 ASL ASMTL ASNSD1 ASPH ASTE1 ASXL2 ATG10 ATL2 ATOX1 ATP10A ATP2B4 ATPAF1 ATXN1 ATXN7L3B AUH AUTS2 AVPR1A AXIN1 B3GNT2 B3GNT5 BAK1 BATF BAZ2B BBS2 BCL11A BCL2 BCL2L11 BCL6 BCL7A BCOR BCORL1 BEND5 BIN2 BIRC3 BLOC1S4 BLTP3A BLVRB BMI1 BMP2K BORA BRD10 BRD7 BRD9 BRIP1 BTBD19 BTD BTLA BTN3A2 C12orf43 C12orf76 C1GALT1C1 C21orf91 C2orf76 CA8 CACUL1 CALM1 CAMKMT CAMSAP2 CAPG CAPN7 CAPZA2 CAPZB CASP10 CAT CATSPERB CBFA2T3 CBFB CBLB CBR4 CCDC134 CCDC43 CCDC71L CCDC9 CCL23 CCL5 CCNA1 CCNB1 CCND2 CCND3 CCNG1 CCNL1 CD101 CD180 CD2 CD22 CD2AP CD44 CD83 CD96 CD99 CDC42SE2 CDCA7 CDCA7L CDH26 CDK5R1 CDKAL1 CDR2 CDYL CDYL2 CEACAM1 CEBPA CEBPD CELF2 CELSR3 CENPW CEP192 CEP350 CEP41 CEP63 CEP78 CEP95 CERS6 CETN3 CHD1 CHD5 CHMP1B CHRAC1 CHRNA5 CHRNA6 CHST12 CHST2 CHSY1 CHSY3 CLCC1 CLIC4 CLK4 CLN8 CLPTM1L CMAS CMTM7 CMYA5 CNDP2 CNOT10 COA5 COL24A1 COL9A2 COX14 COX7C CPED1 CPNE3 CPPED1 CPSF2 CPVL CREB1 CRLF2 CRTC1 CS CSF1 CSF2RA CST7 CTDSP2 CTDSPL2 CTH CTIF CTNNBIP1 CTNND1 CTSB CTSD CTSK CTSS CUX1 CWC22 CXCR4 CYBB CYFIP2 CYP2R1 CYSLTR2 CYSTM1 CYTH4 DAD1 DAPK2 DCHS1 DCUN1D1 DDO DDX10 DDX20 DDX3X DDX43 DENND1B DENND2D DENND3 DENND5B DEPDC1B DGCR6 DHCR24 DHFR DHRS3 DHTKD1 DHX15 DHX29 DHX57 DIS3L DLC1 DLG2 DNAH8 DNAJA1 DNAJC12 DNAJC18 DNAJC3 DNPEP DOCK4 DOCK5 DPAGT1 DPY30 DPYSL2 DSTN DTNB DTNBP1 DUSP10 DUSP16 DUSP4 DYM DYNC1LI2 DYRK1A DYRK2 E2F3 EBF1 ECE1 ECHDC3 EED EEIG1 EEIG2 EFEMP2 EFHC2 EFR3A EGFL7 EGLN2 EHMT1 EIF3H EIF3M ELAC1 ELF4 ELL ELOVL5 EMC3 EMC8 EMILIN2 EML4 ENAH ENTPD7 EPHX1 EPS15 EPS15L1 EPX ERCC5 ERCC8 EREG ERMAP ETV6 EXTL3 EYA1 EYA3 EZH2 FAF1 FAH FAIM FAM107B FAM110B FAM50B FAM53B FAM78A FANCL FAR2 FAXDC2 FBLN5 FBN1 FBRSL1 FBXL13 FBXL17 FBXO11 FBXO30 FBXO38 FBXO48 FCHSD2 FGD4 FGFRL1 FGGY FILIP1L FNBP1 FOS FOSL2 FOXK1 FOXN2 FOXO3 FOXP2 FPR3 FRRS1 FUT4 FXN FZD2 FZD3 FZD5 G3BP1 G3BP2 GABPB2 GADD45A GALNS GALNT14 GALNT3 GARIN4 GAS2L3 GATAD2B GATB GATM GBE1 GBF1 GBP5 GCLM GCSAML GDAP1 GDI2 GDPD5 GGT5 GLIS3 GLO1 GLT1D1 GMCL1 GNA12 GNAI2 GNAQ GNB5 GNG2 GNG7 GNLY GNS GOLGA3 GOLGA4 GOLGA8A GOLGA8B GOLPH3 GPCPD1 GPD1L GPD2 GPR137B GPR157 GPR160 GPR161 GPR173 GPR174 GPR84 GPR85 GRAMD4 GRK5 GSE1 GSK3B GSPT1 GSTM4 GTPBP8 GYPC HCK HCLS1 HDAC8 HDHD3 HEATR1 HECTD1 HENMT1 HERPUD2 HEXA HGF HIC2 HIF1A HILPDA HIP1 HK3 HMGB2 HMGN3 HMGN5 HMMR HMOX1 HMOX2 HOMER1 HOXA10 HPS6 HS3ST3B1 HS6ST1 HSD3B7 HSF2 HSH2D HSPA13 HSPA8 HSPBP1 HSPD1 HTATSF1 HTRA3 HTT HUWE1 IBTK ICA1 ID2 IDE IER3IP1 IER5 IFNAR2 IFT43 IFT54 IGLL1 IL10RA IL13RA1 IL15 IL15RA IL1RAP IL2RA IL7R IL9R ILDR2 ILK INHBA INPP4A INPP5A INPP5D INTS2 IPCEF1 IPO7 IQCB1 IQGAP2 IREB2 IRF2 IRF4 IRF5 IRF8 IRX1 ITCH ITPKA ITSN1 ITSN2 JADE1 JADE2 JRK KAT2B KBTBD11 KCMF1 KCNE1 KCNH8 KCNJ12 KCNMA1 KCTD1 KCTD12 KDM1B KDM4A KDM4C KDM8 KHDRBS3 KIAA0319L KIAA1328 KIAA1614 KIF13B KIF16B KIF26A KIF26B KIF27 KIT KIZ KLF11 KLF13 KLF2 KLF7 KLHDC4 KLHL36 KPNA3 KRABD3 KRR1 KRTCAP2 LACC1 LAMC1 LAMP5 LAP3 LAPTM5 LBH LCP2 LDHD LDOC1 LENG8 LETMD1 LGSN LLGL2 LONRF1 LOXHD1 LPAR1 LPGAT1 LPIN3 LPL LRIG1 LRP12 LRP1B LRP6 LRPAP1 LRRC25 LRRC42 LRRC43 LRRC63 LRRC75A LRRN1 LTBP1 LY9 LYN LYRM2 LYRM4 LYRM9 LYSMD3 LYSMD4 LZTS2 MAEL MAF MAFB MAN2A2 MANBAL MAP10 MAP3K1 MAP3K14 MAP3K7CL MAPK3 MAPK8IP3 MARCKS MARK2 MARS2 MATCAP2 MATK MBLAC2 MBOAT1 MBP MCM5 MDH1 MDM4 MDN1 MED21 MED7 MED9 MEF2A MEF2D MEGF10 MEIS1 MEST METAP1D METAP2 METRNL MFSD6 MGAT4A MGAT5 MGLL MGST1 MICAL2 MICU1 MIEF1 MIER1 MIMS2 MKLN1 MLXIP MMAA MMD MMP15 MN1 MR1 MROH7 MRPL22 MRPL35 MRPL41 MRPS33 MRPS9 MSH6 MSI2 MSMO1 MSRB3 MTCP1 MTERF1 MTHFSD MTMR10 MTMR3 MYCBP2 MYH15 MYL12A MYLK MYO18B MYO5A MYSM1 MZT1 N4BP2L2 NAB1 NABP1 NAMPT NANOS3 NAP1L1 NAPB NAPG NAT10 NBAS NBEA NBL1 NBPF20 NBPF9 NCAM1 NCF1 NCF2 NCKAP5L NCOA1 NCOA3 NCOR2 NDUFAF2 NDUFB1 NDUFS1 NDUFS6 NECAP1 NEDD9 NEK6 NEK9 NEO1 NFATC3 NFKB1 NFKBIA NFKBIL1 NGRN NHLRC1 NIN NIPAL2 NME6 NME7 NOAZFP NOD1 NOTCH2 NPL NPM1 NPM2 NPR3 NR5A2 NRBF2 NRCAM NRP1 NRXN2 NSMAF NSUN5 NT5DC2 NT5DC3 NTAN1 NTN1 NTPCR NUCB2 NUDT16 NUFIP2 NUP107 NUP210 NUTM2A NXT1 NXT2 OCIAD2 OGFRL1 OLFML3 OPN3 OR2AG2 OR2T8 ORC4 OSBPL3 OSBPL5 OSTN OTUD1 OTULIN OXER1 OXR1 OXTR P2RY1 P2RY8 PABPC1 PACS2 PADI2 PALD1 PAPSS1 PAQR5 PAQR8 PARD3 PARL PARP12 PARP4 PAX5 PAX8 PCBD1 PCDH10 PCED1B PCIF1 PCM1 PCMT1 PCMTD1 PCNA PCSK5 PDCD2 PDCD6IP PDE12 PDE3B PDE4DIP PDE7A PDE7B PDGFC PDGFD PDK1 PDLIM1 PDLIM5 PECAM1 PEX3 PEX39 PEX7 PFDN4 PFKP PGM2L1 PGM3 PGRMC1 PHB1 PHF2 PHF20 PHF20L1 PHF8 PHKA2 PHLDA1 PHLDB1 PHLPP1 PHYKPL PICALM PIGC PIK3CD PIK3R5 PIK3R6 PIM1 PIM3 PIP4K2A PITPNM2 PLA2R1 PLAC8 PLCL1 PLCL2 PLEKHB1 PLEKHG1 PLEKHM3 PLIN3 PLP2 PLRG1 PLS1 PLSCR1 PLSCR4 PLXDC2 PLXNC1 PLXND1 PMFBP1 PNRC2 POC1B POFUT2 POLD4 POLE POLG POLL POLR1A POLR2M POLR3A POMC POMGNT2 POMP POPDC2 PPA2 PPCDC PPIF PPM1B PPP1R12A PPP1R16B PPP1R21 PPP1R3F PPP2R2A PPP2R2D PPP3CA PPP4R2 PPTC7 PRAM1 PRCP PRDM1 PRDM15 PREX1 PRKAA1 PRKACB PRKCA PRKCE PRKCQ PRKD3 PRKDC PRNP PRODH PROM1 PRPF40A PRR5L PRR7 PRRC1 PRUNE2 PSMA3 PSMB1 PSMC1 PSMD12 PTDSS1 PTGER2 PTGER4 PTGS2 PTH2R PTP4A1 PTPN12 PTPN13 PTPRC PTPRG PTTG1IP PWP1 PXDN PXK PXYLP1 PYGB PYURF QKI QRICH2 QSER1 QTMAN R3HDM2 RAB14 RAB27A RAB31 RAB8A RABAC1 RABEPK RABGAP1L RAD18 RAD23B RAD51C RALGAPA2 RAMP1 RANBP9 RAP1A RAPGEFL1 RAPSN RASA1 RASA2 RASGEF1B RASGRP1 RASL11A RASSF1 RASSF2 RB1CC1 RBBP5 RBM18 RBM26 RBM39 RBM43 RBX1 RCAN1 RCBTB2 RCC2 RCN2 RCN3 RER1 RERE REV1 RFC3 RFT1 RFTN1 RFX2 RFX3 RFX8 RGL1 RGMA RGPD3 RGS10 RGS2 RGS9 RHOB RHOU RIC1 RIC8A RIMBP3 RNF11 RNF122 RNF125 RNF130 RNF135 RNF141 RNF145 RNF170 RNF175 RNF24 RNF26 RNF31 RNFT2 RNPS1 RORA RPIA RPL10 RPL24 RPL36AL RPLP1 RPP25 RPP30 RPRD1B RPS10 RPS14 RPS15A RPS17 RPS21 RPS24 RPS6KA3 RPS6KC1 RPS6KL1 RPUSD2 RREB1 RRP9 RSRC1 RTF1 RTKN RTN4IP1 RUNX1 RUNX2 RUNX3 RWDD2B S100A6 S100P S1PR1 SALL2 SAP18 SARAF SAT1 SATB1 SBF2 SCAF11 SCAF4 SCAMP4 SCAND1 SCFD2 SCMH1 SCML4 SCPEP1 SCRN1 SCUBE1 SDHB SEC11A SEC22A SEC22B SEC22C SEH1L SEL1L SEL1L3 SEMA4F SEMA7A SENP2 SEPHS1 SEPSECS SERINC1 SERP1 SERPINB8 SERPINB9 SERPING1 SERPINH1 SERPINI1 SETMAR SF3B1 SFMBT2 SFT2D1 SGIP1 SGK1 SGK3 SGMS1 SH2D4A SH3BP1 SH3BP5L SH3KBP1 SH3PXD2B SH3TC2 SHD SHF SHH SHISA5 SHOX2 SIDT2 SIGLEC14 SIGMAR1 SIK2 SIPA1 SIPA1L3 SIRT5 SIRT7 SKA1 SKA3 SKIC3 SLA SLAIN1 SLC14A1 SLC15A4 SLC16A14 SLC16A7 SLC17A5 SLC19A2 SLC1A3 SLC20A1 SLC22A15 SLC23A1 SLC25A23 SLC25A35 SLC25A38 SLC25A45 SLC28A3 SLC29A3 SLC30A9 SLC35D1 SLC36A1 SLC38A12 SLC38A7 SLC39A10 SLC39A3 SLC41A2 SLC44A5 SLC48A1 SLC4A7 SLC7A11 SLC7A6 SLC7A8 SLC8A1 SLCO3A1 SLCO4A1 SLITRK6 SMAD3 SMAD7 SMAP1 SMAP2 SMARCA5 SMARCAL1 SMARCD2 SMC4 SMCO4 SMG6 SMG7 SMPD2 SMPDL3A SMURF1 SMURF2 SMYD3 SMYD4 SMYD5 SND1 SNRNP27 SNRPB2 SNX20 SNX3 SOCS1 SOCS3 SOCS5 SOCS7 SOD1 SORCS1 SORD SORL1 SOS2 SP100 SPATA17 SPATA6L SPATA7 SPATS2L SPEF2 SPG7 SPIN1 SPIRE1 SPN SPNS3 SPON1 SPP1 SPPL3 SPRED2 SPRYD3 SPTBN1 SPTY2D1 SRGN SRP72 SRP9 SRPK1 SRPK2 SRRM1 SRSF10 SRSF4 SRSF6 SSH1 SSR1 SSTR2 ST18 ST3GAL2 ST6GALNAC3 ST8SIA4 STAB2 STAG1 STAM STARD10 STARD13 STAT1 STAU2 STIM1 STK10 STK17B STK35 STK38L STKLD1 STON2 STRADA STRAP STT3B STX11 STX6 SUB1 SUCNR1 SULT1A1 SULT4A1 SUMF1 SUN1 SUPT3H SURF6 SUSD1 SUZ12 SV2C SWT1 SYNJ2 SYNPO2 SYPL1 SYTL3 TAB1 TACC1 TACSTD2 TADA1 TADA2B TADA3 TAF4B TAF5L TAF7 TAGAP TANC1 TANC2 TAOK1 TASP1 TBC1D1 TBC1D10A TBC1D22A TBC1D32 TBCEL TCEA2 TCF4 TCF7L2 TCIRG1 TCOF1 TCP11L2 TCTN2 TCTN3 TEAD4 TEC TECPR1 TECR TERT TES TESC TET1 TET2 TET3 TEX10 TEX14 TEX30 TFAP4 TFB1M TFCP2 TFCP2L1 TFRC TG TGFA TGFBR2 TGIF1 THADA THBS2 THEMIS THNSL2 TIAM1 TIFA TIGD6 TIGD7 TIMM44 TIMM8A TIMP4 TIPRL TJP2 TKTL1 TLE1 TLE3 TLE4 TLN2 TMCC3 TMED10 TMED4 TMED5 TMEM11 TMEM126B TMEM127 TMEM131 TMEM143 TMEM150C TMEM154 TMEM163 TMEM17 TMEM178A TMEM259 TMEM38B TMEM67 TMF1 TMIGD3 TMOD3 TMPPE TMSB4X TMT1A TMTC3 TNFRSF10A TNFRSF11A TNFRSF14 TNFSF10 TNIK TNPO1 TNS3 TOM1L1 TOM1L2 TOMM20 TOP1 TOP1MT TOP2A TOPBP1 TOR1A TOR1B TOX TP53I11 TP53RK TPCN2 TPK1 TPM1 TPMT TPR TPRA1 TPST2 TRAF1 TRAF3IP2 TRAK2 TRANK1 TRAP1 TRAPPC2L TRAPPC6A TRH TRIB2 TRIM2 TRIM24 TRIM25 TRIM33 TRIM68 TRIM69 TRIM71 TRIM8 TRIP11 TRIP4 TRMT1L TRMU TRPM6 TRPM7 TRPS1 TSC22D1 TSHZ1 TSPAN13 TSPAN14 TSPAN2 TSPAN33 TSPAN5 TSPAN7 TSPO TSPYL2 TSR1 TSSC4 TTBK2 TTC1 TTC23 TTC3 TTC33 TTC34 TTC7A TTC7B TTF1 TTI1 TTI2 TTLL1 TTLL11 TTLL9 TTPAL TUBA1A TUBB1 TUBE1 TUG1 TVP23A TXLNB TXLNG TXNIP TXNL4A TYRO3 UAP1L1 UBA3 UBALD2 UBAP1 UBAP1L UBAP2L UBASH3B UBE2A UBE2B UBE2D1 UBE2D2 UBE2E1 UBE2E2 UBE2H UBE2J1 UBE2K UBE2N UBE2V1 UBE2V2 UBE2Z UBE3C UBE3D UBFD1 UBL3 UBN2 UBP1 UBXN4 UBXN7 UBXN8 UCK1 UGT3A2 UMAD1 UMODL1 UNC119B UNC13D UQCRB URAD URB2 USB1 USP10 USP12 USP13 USP21 USP39 USP43 UTP14A UTP3 UTP6 UXS1 VANGL2 VASH2 VASP VAV3 VCAN VCL VDAC1 VDAC2 VDAC3 VMAC VMP1 VPREB1 VPS13D VPS33A VPS36 VPS37A VPS45 VPS53 VPS54 VWA5A VWF WAC WASF2 WBP11 WDFY4 WDR26 WDR33 WDR37 WDR41 WDR5B WDR6 WDR70 WDR90 WDR91 WDTC1 WFDC1 WIPI1 WIZ WRNIP1 WSB2 WTAP XAF1 XIAP XKR3 XKR5 XPNPEP1 XPO6 XRCC2 XRN1 XYLT1 YARS2 YDJC YEATS2 YES1 YPEL4 YTHDF2 YWHAE YWHAQ YWHAZ YY2 ZBED1 ZBED11 ZBED5 ZBTB24 ZBTB25 ZBTB33 ZBTB35 ZBTB37 ZBTB47 ZBTB7A ZBTB7B ZC3H12A ZC3H12D ZC3H18 ZC3H4 ZCCHC12 ZCCHC7 ZDHHC14 ZDHHC23 ZDHHC5 ZDHHC8 ZFAND5 ZFAT ZFP36L1 ZFP62 ZFYVE16 ZG16B ZHX1 ZHX2 ZNF148 ZNF175 ZNF185 ZNF202 ZNF217 ZNF227 ZNF267 ZNF276 ZNF277 ZNF280B ZNF280C ZNF292 ZNF32 ZNF326 ZNF337 ZNF341 ZNF358 ZNF394 ZNF407 ZNF408 ZNF436 ZNF507 ZNF517 ZNF518B ZNF557 ZNF57 ZNF577 ZNF593 ZNF609 ZNF618 ZNF654 ZNF664 ZNF684 ZNF687 ZNF696 ZNF697 ZNF70 ZNF717 ZNF740 ZNF77 ZNF782 ZNF79 ZNF791 ZNF792 ZNF800 ZNF830 ZNF839 ZNF843 ZNG1A ZNG1E ZSCAN2 ZXDB ZYG11B ZZEF1
Column: 41375_2022_1744_MOESM3_ESM.xlsx-RNA-Seq_of_CEBPA_specific_genes-Unnamed_1
Caption: Table S1 using promoter-capture Hi-C (CHi-C). The interactome for both normal CD34+ cells and t(8;**2**)  Supplementary Dataset 2

Paper: PMC9883165 (part 1 of 2)
